Paper: PMC4053947
Gene lists read by software from the paper's tables and supplementary files (Rummagene). Names were converted to human gene symbols, whatever the organism studied; row order is not kept.

Column: gb-2014-15-4-r54-S9.xls-Sheet1-Additional_file_9_PCR_primers_used_in_the_methylation_validation_analysis
Caption: the bisulfite-treated DNA were designed using MethPrimer [23] and are listed in Additional file **9**  Additional file 9PCR primers used in the methylation validation analysis  Click here for file
Genes (14): ANGPT2, CDK6, CPLX1, ENPEP, FHIT, H1-7, HCLS1, KALRN, KIRREL3, LMO2, PLEK, PTPN22, SPN, TDRD6

Column: gb-2014-15-4-r54-S3.xls-Sheet1-Unnamed_20
Caption: was found in the lymph nodes. Of the total 14,441 tDMRs identified (Additional file **3**)  Additional file 3Description of tDMRs found by the simple linear model method of best fit according to MDL  Click here for file
Genes (517): A1BG, ABCB6, ABCB8, ABCF3, ABCG5, ABHD18, ACADS, ACBD4, ACSF2, ACTA2, ADAM33, ADAMTS4, AGAP2, AGPAT1, AGPAT4, AGRP, AKIP1, ANAPC16, ANGPTL7, ANKRD13D, ANKRD34A, ANO3, ANP32A, AQP5, ARHGEF25, ARIH2, ARNT, ARPP21, ATP6V0A4, ATP6V0C, ATP6V0E1, ATXN2, AVEN, B3GALT4, B3GNT5, B4GALNT1, B9D1, BAALC, BACC1, BHLHE22, BHMT2, BLID, BMI1, BMP1, BRF1, BRF2, C11orf21, C12orf57, C15orf62, C17orf107, C1QTNF9, C2CD4D, C4A, C8orf58, CACNA2D3, CACNA2D4, CAPZA3, CASP1, CCDC137, CCDC50, CCR10, CD52, CD96, CDC42EP5, CDC73, CDH23, CDIPT, CEBPA, CELA1, CFAP251, CFAP43, CFB, CHAD, CHAT, CHCHD10, CHLSN, CIT, CLCF1, CLDN20, CLSTN1, COL4A1, COL4A2, COL7A1, COPS5, CORO7, CRIPTO, CSNK1G2, CSNK2B, CUTA, CYB561D2, CYP1B1, CYREN, DBP, DCLK1, DCST2, DDAH1, DDAH2, DDIT3, DGCR8, DGKA, DISC1, DLG4, DLG5, DLX6, DMGDH, DMWD, DNAH3, DNAI1, DNAJC5, DNM2, DOCK1, DOCK2, DRAP1, DRAXIN, DST, DTX3L, DUOXA1, DUOXA2, DUSP8, DXO, DYDC1, DYDC2, E2F4, EFCAB13, EFEMP2, EFNA4, EID3, EIF3K, ELOA2, EML2, EPN3, EPPIN, ERC2, F12, FAM151A, FAM217A, FAM222A, FBXL13, FBXL18, FBXL8, FDPS, FGF7, FIS1, FKBP10, FKBPL, FLOT1, FMNL1, FOXL2NB, FOXN3, FSTL1, FUT7, FXYD1, FXYD7, GATA3, GDF1, GFM1, GHRL, GNG3, GNGT2, GP1BB, GPC1, GPC2, GPR146, GPR158, GPR17, GPR27, GPSM3, GRID1, GRWD1, GTF2H4, GUK1, H4C9, HAND2, HAS2, HAUS1, HCFC1R1, HDAC3, HDAC4, HES5, HGS, HLA-DPA1, HMGN2, HOGA1, HOOK3, HOXA10, HOXA11, HOXA6, HOXB3, HOXB5, HOXB6, HOXC5, HOXC6, HOXD4, HOXD8, HSD17B14, HSPB9, IDI2, IFTAP, IGF2, INHA, INHBA, INPP5K, INS-IGF2, INTS11, IQGAP2, ISLR2, IZUMO1, IZUMO4, KAT2A, KCNK16, KCNMB1, KCNQ1, KCTD11, KLC1, KLF1, KLHDC3, KLHL22, KLHL3, KMT2C, KNOP1, KRTAP12-3, LACTB2, LAT, LBX1, LBX2, LCAT, LIN7A, LKAAEAR1, LMTK1, LONP1, LRRC24, LRRC28, LRRC4, LRRC49, LRRC56, LRRC61, LRRN3, LRRTM1, LRRTM2, LRRTM3, LTB4R, LTBR, LTK, LXN, LY6E, LY6G6C, LY6G6D, LYL1, LYSMD1, MAB21L2, MACF1, MACROD1, MARCHF1, MARCHF11, MARCHF4, MBD4, MCC, MCM7, MCPH1, MED12L, MED13L, MEST, METTL25B, MFRP, MIOX, MLH1, MMACHC, MMP15, MMP23B, MPO, MRPL14, MRPL2, MT1H, MTA2, MTX1, MUCL3, MUSTN1, MUTYH, MYH11, MYO1D, MYO5C, MYRF, MZT2B, NAV2, NBEA, NCDN, NCSTN, NDUFAF3, NICN1, NISCH, NKAIN4, NLRP14, NNAT, NOL9, NOS3, NOTCH4, NOX5, NRM, NRN1L, NTHL1, NTRK1, OBSL1, OR2C3, ORAI3, OSBPL10, P2RX6, P2RY11, PAK6, PALM2AKAP2, PAQR4, PBOV1, PCDHA1, PCDHA12, PCDHA13, PCDHA2, PCDHA6, PCDHA7, PCDHAC1, PCDHGA1, PCDHGA11, PCDHGA12, PCDHGA2, PCDHGA3, PCDHGA4, PCDHGA6, PCDHGA7, PCDHGA9, PCDHGB3, PCDHGB5, PCDHGC3, PCED1B, PCNA, PDCD4, PDIA2, PEG10, PGBD3, PHPT1, PIGC, PIK3CD, PKMYT1, PLEKHA2, PLEKHA4, PLEKHG5, PMEL, PNKP, POFUT1, POLR2L, POU2AF3, PPAN-P2RY11, PPP1R10, PPT2, PRAC1, PRDM16, PRKN, PROSER3, PRR3, PRR5-ARHGAP8, PRRT1, PSORS1C1, PTPRCAP, PTPRM, PTPRN, PTPRN2, PTX3, PUS3, PYGB, PYGO2, RAB1B, RAB37, RAI1, RALGPS1, RAMP2, RASSF3, RASSF4, RBP5, RCOR2, RDH5, RECQL5, RER1, RGL2, RHOC, RING1, RIOX1, RNF123, RNF167, RPS18, RPS6KA1, RRAD, RUBCN, RXFP4, RXRB, S100A1, S100A13, S100A4, S1PR3, SARM1, SBNO2, SCAMP2, SCAMP4, SELENOM, SEMA5A, SEPTIN5, SEPTIN8, SERTAD4, SGCA, SGSH, SH3RF3, SHE, SLA, SLC13A3, SLC16A6, SLC18A3, SLC26A1, SLC2A4RG, SLC44A4, SLC67A1, SLCO4A1, SMARCC2, SNAI3, SNCB, SNCG, SNED1, SORCS2, SOWAHC, SOX2, SPAG7, SPATA12, SPIB, SPON2, SPPL2C, SRCAP, SREBF1, SSRP1, STYXL1, SUSD2, SYMPK, SYNGAP1, SYT11, TAP1, TAS2R8, TBC1D2B, TBCD, THRA, TICAM2, TIMM13, TIMP3, TIMP4, TLE3, TLX1, TMC6, TMEM106A, TMEM132A, TMEM132E, TMEM138, TMEM176A, TMEM200B, TMEM204, TMEM259, TMEM278, TMEM59, TMEM63B, TMEM88, TMUB1, TNF, TNFSF12, TOLLIP, TP73, TPM3, TRAF7, TRAPPC3L, TRHDE, TRIM6-TRIM34, TRIP6, TRMT1, TSACC, TSPAN32, TSPAN4, TSSK3, TTC36, TTYH2, TUBA4A, TXNRD1, U2AF1L4, UBAC2, UBE3B, UCKL1, UFC1, UGT1A10, UPB1, VAC14, VAMP1, VASN, VPS13D, WDR46, WDR97, WIZ, WNK4, WRAP73, WWC2, WWP2, YBX2, ZBTB22, ZC2HC1C, ZDHHC1, ZDHHC24, ZIC1, ZIK1, ZIM2, ZMYND10, ZNF214, ZNF22, ZNF296, ZNF436, ZNF513, ZNF750, ZNF862, ZPBP2

Column: gb-2014-15-4-r54-S3.xls-Sheet1-Unnamed_21
Genes (38): ACOT12, CHKB, CIDEB, CKMT2, CORO1B, EIF4A2, GMPPB, HOXB6, HOXB7, HOXC5, HOXC6, IGF2, MAB21L1, MED22, NBEA, NDUFS1, PCDHA1, PCDHA10, PCDHA12, PCDHA3, PCDHA4, PCDHA6, PCDHGA1, PCDHGA11, PCDHGA12, PCDHGA2, PCDHGA5, PCDHGA6, PCDHGA9, PCDHGB2, RPL18A, RPS2, RRP36, SPACA6, ST7, TNFSF12-TNFSF13, UGT1A9, WHR1

Column: gb-2014-15-4-r54-S3.xls-Sheet1-Unnamed_22
Genes (21): DNAJC5, PCDHA10, PCDHA3, PCDHA4, PCDHA5, PCDHA6, PCDHA7, PCDHA9, PCDHAC1, PCDHGA1, PCDHGA11, PCDHGA5, PCDHGA8, PCDHGA9, PCDHGB1, PCDHGB2, PCDHGC4, RPL17, RPL7A, SENP3, UGT1A7

Column: gb-2014-15-4-r54-S3.xls-Sheet1-Unnamed_23
Genes (17): PCDHA10, PCDHA11, PCDHA3, PCDHA5, PCDHA7, PCDHA8, PCDHA9, PCDHGA1, PCDHGA11, PCDHGA3, PCDHGA5, PCDHGA8, PCDHGA9, PCDHGB1, PCDHGB6, RPL13A, UGT1A8

Column: gb-2014-15-4-r54-S3.xls-Sheet1-Unnamed_24
Genes (14): PCDHA10, PCDHA12, PCDHA3, PCDHA4, PCDHA5, PCDHA7, PCDHGA1, PCDHGA3, PCDHGA5, PCDHGA9, PCDHGB1, PCDHGB3, PCDHGB4, PCDHGB6

Column: gb-2014-15-4-r54-S3.xls-Sheet1-Unnamed_25
Genes (13): PCDHA11, PCDHA3, PCDHA4, PCDHA5, PCDHA8, PCDHGA1, PCDHGA11, PCDHGA12, PCDHGA2, PCDHGA3, PCDHGB1, PCDHGB4, PCDHGB6

Column: gb-2014-15-4-r54-S3.xls-Sheet1-Unnamed_26
Genes (17): PCDHA1, PCDHA10, PCDHA3, PCDHA4, PCDHA8, PCDHGA2, PCDHGA3, PCDHGA8, PCDHGB1, PCDHGB2, PCDHGB3, PCDHGB4, PCDHGB6, PCDHGB7, PCDHGC3, PCDHGC4, PCDHGC5

Column: gb-2014-15-4-r54-S3.xls-Sheet1-Unnamed_27
Genes (14): PCDHA1, PCDHA2, PCDHA3, PCDHA4, PCDHGA2, PCDHGA3, PCDHGA6, PCDHGA7, PCDHGB2, PCDHGB3, PCDHGB4, PCDHGB5, PCDHGB6, PCDHGB7

Column: gb-2014-15-4-r54-S3.xls-Sheet1-Unnamed_28
Genes (12): PCDHA2, PCDHA4, PCDHA8, PCDHA9, PCDHGA2, PCDHGA3, PCDHGA6, PCDHGA7, PCDHGA8, PCDHGB2, PCDHGB3, PCDHGB7

Column: gb-2014-15-4-r54-S3.xls-Sheet1-Unnamed_29
Genes (12): PCDHA5, PCDHA8, PCDHA9, PCDHGA10, PCDHGA2, PCDHGA6, PCDHGA7, PCDHGA8, PCDHGB2, PCDHGB3, PCDHGB7, PCDHGC5

Column: gb-2014-15-4-r54-S3.xls-Sheet1-Unnamed_30
Genes (10): PCDHA13, PCDHA3, PCDHA5, PCDHGA10, PCDHGA5, PCDHGA6, PCDHGA7, PCDHGA8, PCDHGB2, PCDHGB3

Column: gb-2014-15-4-r54-S3.xls-Sheet1-Unnamed_31
Genes (9): PCDHA3, PCDHA5, PCDHGA10, PCDHGA5, PCDHGA8, PCDHGB2, PCDHGB3, PCDHGB4, PCDHGB5

Column: gb-2014-15-4-r54-S3.xls-Sheet1-Unnamed_32
Genes (8): PCDHA3, PCDHAC1, PCDHGA10, PCDHGA3, PCDHGA5, PCDHGB3, PCDHGB4, PCDHGB5

Column: gb-2014-15-4-r54-S3.xls-Sheet1-Unnamed_33
Genes (6): PCDHA3, PCDHGA2, PCDHGA3, PCDHGA5, PCDHGB3, PCDHGB4

Column: gb-2014-15-4-r54-S3.xls-Sheet1-Unnamed_35
Genes (5): PCDHGA2, PCDHGA3, PCDHGA7, PCDHGB2, PCDHGC4

Column: gb-2014-15-4-r54-S3.xls-Sheet1-Unnamed_36
Genes (5): PCDHGA2, PCDHGA3, PCDHGA7, PCDHGB2, PCDHGB5
